Paper: PMC12827662
Source: Rummagene, which extracts columns of genes from supplementary tables. Genes are given as human symbols even where the study used another organism, and not in the table's order.

Column: Table_3.docx-0-Name
Genes (5): CDH5, GAPDH, ITGAM, ITGB2, TJP1
